Paper: PMC12217977
Gene lists read by software from the paper's tables and supplementary files (Rummagene). Names were converted to human gene symbols, whatever the organism studied; row order is not kept.

Column: 41467_2025_61392_MOESM1_ESM.pdf-0-Short_name
Genes (20): CSF1 BDNF CD40 CD244 CASP8 AXIN1 CCL20 CCL11 CX3CL1 CST5 CCL4 CDCP1 ADA CCL19 CD5 ARTN CCL25 CD6 CCL23 CCL28

Column: 41467_2025_61392_MOESM1_ESM.pdf-1-CXCL1
Genes (29): IL20RA CXCL9 IL10RB IL15RA IL17C DNER FLT3LG IL18 FGF23 FGF5 CXCL6 GDNF IL10 IL2RB IL13 IL18R1 FGF19 CXCL11 IL10RA IL22RA1 FGF21 IL2 CXCL10 IL24 HGF IL12B IL20 CXCL5 IL17A

Column: 41467_2025_61392_MOESM1_ESM.pdf-2-IL33
Genes (16): TNFRSF9 NRTN SLAMF1 MMP10 IL7 IL6 SIRT2 TNF CD274 IL4 STAMBP OSM LIF IL5 MMP1 LIFR

Column: 41467_2025_61392_MOESM1_ESM.pdf-7-Unnamed_0
Genes (9): CD244 CCL11 TNFSF12 TNFRSF9 CD40 VEGFA CCL23 TNFSF10 DNER

Column: 41467_2025_61392_MOESM1_ESM.pdf-7-VEGFA
Genes (22): HGF CXCL6 TNFSF10 TNFSF12 CCL3 CDCP1 CXCL8 CCL20 CCL11 ADA DNER CXCL1 TNF CCL19 IL10 CD244 CD40 CXCL9 CCL4 CST5 KITLG CCL23

Column: 41467_2025_61392_MOESM4_ESM.xlsx-Figure_2-Unnamed_1
Genes (69): CXCL9 NRTN DNER IL20RA KITLG LIF SIRT2 FGF19 IL6 IFNG CD244 CCL19 ARTN TGFA TNFSF10 CXCL6 IL10RB CD8A LTA OSM GDNF CCL3 NTF3 AXIN1 MMP10 CCL2 TNFSF14 NGF IL2RB TNFRSF11B CD40 HGF CXCL11 CDCP1 CXCL5 IL17A TNFRSF9 ADA S100A12 LIFR IL12B CCL20 CCL25 STAMBP IL18 SULT1A1 IL17C CD5 CXCL8 CCL23 CCL8 CCL13 VEGFA IL10RA TNFSF11 CCL28 CCL7 CD6 CST5 CX3CL1 TNF IL33 SLAMF1 CD274 TNFSF12 TSLP IL7 CSF1 CXCL1
